Paper: PMC9794516 (part 1 of 2)
Gene lists read by software from the paper's tables and supplementary files (Rummagene). Names were converted to human gene symbols, whatever the organism studied; row order is not kept.

Column: mmc4.xlsx-Sheet1-Gene_symbol
Caption: 3-, 6-, 12-, 24-, and 48-h post-infection (hpi), related to Figures 1 and 2, **Table S3. List of differentially phosphorylated proteins and phosphosites identified in Calu-3 cells infected with SARS-CoV-2/ Trondheim-S15/2020 strain at time intervals 3-, 6-, 12-, 24-, and 48-h post-infection (hpi), related to Figures 1 and 3**  Table S3. List of differentially phosphorylated proteins and phosphosites identified in Calu-3 cells infected with SARS-CoV-2/ Trondheim-S15/2020 strain at time intervals 3-, 6-, 12-, 24-, and 48-h post-infection (hpi), related to Figures 1 and 3
Genes (2116): SSH2, PTK7, NKAP, GTSE1, PUS1, ZRANB2, AHNAK, ICAM1, ARHGAP5, RALBP1, CNP, AGTPBP1, GPATCH4, U2AF2, ZNF644, UBR4, MYCN, CLIP2, DARS1, OCLN, CAMKK2, CIT, SF3B2, HNRNPA1, ARHGAP35, AFAP1L1, DCAF15, GTF3C2, TSC22D4, RRP36, CSNK1A1, DOP1B, EFHD2, NFATC2, F11R, MAPK1, UBQLN1, SCEL, PPP3CA, CDCA2, GPKOW, NUP42, WWC3, RAB3IP, DALRD3, ADAT1, GSK3A, ZNF391, OSBPL10, CAPN2, ZC2HC1A, ILKAP, DPYSL3, LSM14A, HSF1, RABL6, ZNF280C, TRIM28, AGFG1, BRI3BP, RPA2, TRMT13, NT5C, CWC22, SLC61A1, PALLD, NIFK, SLC30A1, LAMTOR1, CCDC88A, PARD3, RHPN2, STAT3, FBXW11, KMT2D, ARHGEF1, HOMER3, UBXN2B, SIRAL2, ZNF696, LMNA, TPX2, AFF4, DHX57, DPYSL2, VSIR, ASXL2, LARP4, IGF2R, PDHA1, MTMR6, METTL2B, RBM39, SRFBP1, KRT8, RRBP1, CD44, BAD, ZFP36L1, VAPA, APIP, AMOTL1, AFAP1, EIF4B, C6orf47, DNMBP, LCK, KCNQ1, LYN, MLLT6, USP24, NR3C1, AARS1, MED1, PPHLN1, RPS6KA4, RBBP6, TWF1, SH3GL1, SEH1L, NIPBL, USP45, ARFGAP2, DAPP1, ZC3H11A, PPP1R14B, HNRNPD, FAS, HNF1B, R3HDM2, SH2D4A, INTS12, CTNND1, JMJD6, TAB2, CRK, RBPMS, BUB3, DDX10, USP36, RPS3, UBAP2, USP11, USP54, NFXL1, ABCF1, PPP1R13L, ROBO1, PARP1, YBX3, TMEM131, TRA2B, ALKBH5, FKBP5, ZNF106, ASPH, PFKL, ARHGEF2, CPSF7, EIF3D, KIF1A, RANGAP1, ACAP2, SYNCRIP, KRT23, SPAG9, CREM, TBC1D22A, THUMPD1, ARHGEF10, CKAP2, UPF1, PDCD11, GNAS, SCYL2, GIPC1, AKAP8, MAFF, F2RL1, CDC42BPG, CWC25, BICD2, MYH14, ESF1, DOCK7, TAF6, IST1, WRNIP1, ERC1, MAGED1, BCLAF3, ATP11B, ORC1, MRPL1, DMXL1, MDN1, LRMDA, EHD1, RMI1, HSPA4, MXRA7, CSNK1D, CABIN1, NAV2, PRKD2, EDC4, MKNK1, MIEN1, FLNB, BRD1, PLEKHG3, PKP2, PAK2, UBA2, KTN1, EML4, DCBLD2, EPS15, GBF1, ZNF638, CDKL5, ARHGAP45, NF1, UBA1, SMTN, HNRNPU, EEF2, NFKB2, JRK, CASKIN2, PRC1, POF1B, SERPINB2, NEK9, PPP1R9B, TCP11L2, DICER1, RRP15, RRP12, C1orf116, DCAF1, CKAP4, NCK1, CAMK2A, SMCHD1, SNRNP70, HRNR, CLINT1, EDC3, SRSF2, RAB21, NEO1, HDGFL2, ABL2, DNAJC8, SUGP2, USP4, ARHGAP12, HNRNPA2B1, GATAD2A, SH3KBP1, NOB1, HNRNPM, RBM27, HNRNPDL, TK1, TOM1, PSME3, ABI2, ELL2, SLC35G2, NFIB, SNRNP27, CXorf38, AXL, RPRD1B, HUWE1, SOWAHC, STAT1, DOT1L, POTEA, SLC39A11, RAB11FIP3, VCPIP1, PHLDA2, ZNF148, ITPR3, PPP1R3D, MINDY1, ANO6, TNRC6B, ETV6, ARHGAP27, TFAM, LNPEP, IKZF3, RICTOR, RANBP3, CAMSAP1, CAMK2D, EXOSC5, FBXO42, CAP1, CLSPN, MACC1, MECP2, KLF10, CLIP4, DDX41, PPIG, ADRM1, NAA38, ARFIP1, OGFRL1, NUP50, H2AX, SPEG, NCAPD3, PNISR, RANBP2, PYM1, ZBTB14, H3-7, MET, MON2, SLC35C1, OGFR, MRTFB, SLC1A4, ADAM9, RBM8A, XRCC6, KDM1A, NARS1, MED24, CUL9, KLC3, AMOT, PPP6R3, UIMC1, SIN3A, TOP2B, ANP32A, PTPN13, PA2G4, PSMD3, TRRAP, ZNF740, RBM12B, TIMELESS, ITPRID2, ARAF, TBC1D1, CCNY, AHSG, LIG3, MAGI1, NCBP1, XPO1, TAF7, ALG3, ARL6IP6, SOS1, MZT2B, RALGAPA2, ADAR, RALGAPA1, NCOA2, APPL2, PCDHGC3, TC2N, AMPD2, AP2M1, SEC62, TBC1D10B, SCRIB, WDR37, MSL3, SP110, RPL12, BAIAP2, MRE11, INF2, DNAJC19, ATXN10, KRI1, WASF2, WBP4, TMCO1, USP8, EPS8, CDK16, VILL, USP1, NUMBL, UMPS, ARHGEF12, TOP3A, BLTP1, FAF1, SAFB2, EIF4EBP1, KIFC1, NXF1, CASK, ZNF185, DOCK6, KCTD10, MYBBP1A, ABCF2, SF3A3, PMVK, SERBP1, PACC1, RERE, GIGYF2, ABL1, OTUD7B, CHLSN, HNRNPAB, PTPRJ, HAUS6, MYO6, XRN1, THRAP3, ZKSCAN7, FRYL, SMAP1, NUCLEOLIN, LEMD2, NDE1, ZNF629, ZC3H4, LRATD2, C6orf132, CTPS1, CHERP, RNF213, QSOX1, CDC42EP4, AKTIP, HMGA1, RBBP5, PDLIM5, TRAM1, FARP2, GPN1, NUP35, TPR, POGZ, DTD1, LIMK2, CTCF, PRP4K, ARHGEF26, IFI6, KRT19, PRKCD, INAVA, RBBP4, CDKN2AIP, NFRKB, CBX8, MPP3, HJURP, EXOSC10, KMT2B, PDE8A, ACIN1, USP28, TOR4A, TTYH3, CELF1, JUP, HNRNPA1L3, HNRNPH1, LIMCH1, COPB1, RTKN, TEX2, FRMD6, PNPO, TRNP1, ATF7IP, UBE2J1, LMO7, AHNAK2, RACGAP1, NSD3, IWS1, PPP1R12A, SHROOM3, RER1, LRRFIP1, ENSA, PWP1, RPL22L1, HDAC9, ASCC2, BLTP3B, DENND4C, STMN1, RAB3GAP2, EXOC7, USP43, LARP4B, GRHL2, EPHA2, ZNF326, WWC1, SON, PNN, TLE1, DAG1, RPL21, CEP350, COPA, CDK2, NEDD4, TGFBR2, CTDSPL2, RRP1, HID1, COBLL1, ZNF324, SMARCA5, SLC7A5, MPG, FLNA, NUSAP1, RAP1GAP, TCF20, DDX46, PLIN5, CABLES2, CCDC6, RPTOR, LIN54, TRAF4, RIF1, CDC20, MEF2A, HLA-B, TUBA4A, SLAIN2, PSMA5, ITGB1BP1, USP6NL, PAK4, GEMIN6, TMEM201, ZBTB7A, KHDRBS1, MPZL2, UTP14A, CNOT2, PPM1G, CLTC, MED13, TP53, HSD17B4, SHARPIN, CAST, ATF3, ORC6, YLPM1, GINS2, AHCYL2, LRRFIP2, TMEM245, SMARCAL1, SCFD1, SLC20A2, NUP93, KIF20A, ATP11A, MCM6, TAF15, CDR2L, DMTN, REPS2, ATXN2, MYCBP2, RBM26, RBMX, GOLGA5, CENPC, SZRD1, SQSTM1, UBE4B, MVD, IRF2BP1, PLEKHH2, PRRG4, CRKL, BACE2, FHOD1, FARP1, DTL, FIP1L1, U2SURP, ISCA1, ZFP91, WASHC2A, RNF169, ARHGEF37, SHROOM1, DDX18, MBP, MAGI3, RFC1, RPL30, PPIL1, CCNB2, EHMT2, INCENP, DHX36, GALNT4, BAG3, DNTTIP2, TMEM63A, HSP90AA1, FAM120A, PLEKHA7, CFAP36, HNF4A, BRCA1, CDK12, STK32C, SACS, ZMYM3, CASC3, HDAC1, CENPA, KHSRP, FGFR4, USP10, NUP214, PHIP, COG3, VPS4B, CXADR, SPP1, RPS6KA5, MSH6, DNAJC2, CTTNBP2NL, SNW1, ZNF414, NSUN2, WDR44, SNX29, CLDN4, PCYT2, RMI2, CCDC9, DYNC1LI1, UBXN4, PRRC2C, RECQL5, EIF3J, RPS27A, ANKZF1, LIN9, ZNF318, CDCA3, GOLGB1, SLC4A4, CLTA, DBNL, PTTG1, NOP2, TSC2, NCOA6, FBXO38, NUFIP2, PATJ, FUBP3, MCM4, HIRIP3, PVR, VIL1, MAP2, EPS8L2, CEP170, TP53RK, EIF2B4, TOP2A, MTA3, XBP1, ATAD5, RAD23B, LIG1, CENPV, HNRNPH3, SH3BP4, LSM12, CCDC86, FNDC3B, ACTB, ZMYM4, ZNF592, OTUB1, MIA3, SLC44A2, MLF1, ASH1L, TJP2, SNRPA1, AIDA, RBM7, PACSIN2, ASPSCR1, H1-3, KDM5A, EXO1, NOSIP, ERMP1, SLC26A2, CCAR2, AAK1, EREG, TASOR, GPRIN1, YTHDC1, JMJD1C, TERF2, PGM2, HNRNPF, TRIP12, CCDC50, DAB2IP, SP100, TLE3, TRIOBP, PPP1R9A, TRIM24, NMD3, ARHGAP18, EIF3K, TBC1D15, NBEA, SLC25A3, STK24, CUEDC1, C9orf40, ZC3H14, AKAP17A, FXR1, TMEM214, MGRN1, JPT1, ARHGEF5, SUPV3L1, ADD1, SLC4A7, NONO, HIVEP1, RAD50, RAPGEF6, BRPF1, PALM3, PSMD1, BEND3, ASXL1, MARCKS, ERCC5, PRKCA, PTGES2, KIFAP3, PHKA2, CYB561, ESS2, DTX2, PIEZO1, RBCK1, OSMR, PXN, BAG6, PDCD4, LAD1, FAM133B, EHD2, SEMA4D, DDI2, MAP3K4, NCKAP5L, STK10, ASAP3, SMARCC2, CHTOP, FTH1, BUD13, DCAF5, PUM2, ERGIC2, MAP3K1, TSLIG3A, ATP2B1, HERC1, HMGA2, ZYX, TFPT, PSMF1, RNMT, PRKDC, CLK1, DHCR7, CDKN1A, UBE2E2, EZH2, BPTF, KIAA0930, NCOR1, CEP57, ZNF687, PPP2R3A, ZFYVE16, MYO18A, DNAAF2, GRB7, MTX3, STAM, TAB3, GTPBP4, SEC22B, SLC30A6, DST, RSL1D1, STARD13, MDC1, PGRMC2, PPFIBP1, RIPK1, JAG1, EIF3B, CMTR1, PBRM1, TICRR, LSM1, DYRK2, CENPU, DSP, KIF1B, LMTK2, MYO1C, EIF4ENIF1, DLGAP5, TFAP4, RAB3GAP1, SFSWAP, CSDE1, PRR12, NUMA1, TMUB2, POLE, TPBG, SNX17, CARHSP1, WDR62, SAMD4A, ARHGAP1, SPTBN1, HSPA1B, IFI16, ZMYND8, TMEM51, RANBP1, ASPM, SLC39A7, SNX14, ECT2, VIM, TXLNG, H1-4, CLASRP, BRMS1, C17orf75, SLC41A3, MBOAT2, XRN2, SLC45A4, NEK4, PHF10, LPIN3, PTMS, PHAX, ITGB4, SFN, INO80, WDR33, CDH1, ZMYM2, NUMB, ZC3H18, RRAGC, PHF23, NUP210, KCTD12, SKA3, TMSB10, CARMIL1, C2CD5, RO60, MKI67, FSAF1, TCEA1, RALGPS2, CAMK2G, TAOK2, SCAMP2, CCDC92, DCAF8, MATR3, EVPL, NCOA4, TRAPPC9, SLC18B1, BAZ2A, TIAM2, SELENOK, DNAJB1, GLYR1, SFPQ, POLR1A, SYNRG, SZT2, OXR1, HSH2D, G3BP1, DEK, BMS1, MARK2, ABLIM3, SRSF7, MARK3, RFX7, MCM2, UBAP2L, CDC37L1, LARP7, PHC3, DYNC1LI2, PLEKHH3, SEPTIN9, YAP1, HECTD4, SKP1, TCEAL3, HELZ2, RPS6, KMT2E, OSBPL8, RALY, BRD2, HP1BP3, TOR1AIP1, PAICS, EYA3, E2F7, ILF2, PHF8, SEC23IP, UNG, FOXO3, KIAA1143, SIRT6, BTAF1, PAWR, APC, EIF5B, BCL2L13, FNBP1, KPNA2, PYGO2, PDS5A, THOC5, HIRA, CHD3, KCNK12, RBL1, BCL2L12, BRAP, PRRC2B, NF2, USP33, TJP3, SCAF1, RAB7A, CD2BP2, AMFR, ANKRD17, CDC5L, DDX24, SPATS2L, DDX50, CTNND2, DNAJB14, YBX1, BNIP3, EPRS1, MMACHC, BCR, KDM2B, RAB11FIP5, VPS13D, EPS8L1, NUP133, RPL24, PRKAA1, RTN3, ARHGEF16, TSSC4, MAPKAPK3, SMG9, PPP2R5D, FBRSL1, BICC1, BCL9L, DDX23, HDGFL3, EZR, PPP1R16A, NEDD4L, PHLDB2, SRSF6, PEX19, MAP7, PRKCE, PIK3CA, CRACD, KLC4, RSRC2, ALDOA, PRPSAP1, DEF6, WASHC2C, AKAP11, MASTL, KLF16, MBD2, TGOLN2, TNRC18, HOOK1, HIPK3, ZZEF1, SSH1, NDRG1, SRRM2, LEMD3, RBM25, SEMA4B, SSB, SF1, NOL3, FBXO4, LLGL2, PDLIM2, MEPCE, SLC6A14, DLG1, CALU, CDR2, LRBA, PKN2, SORBS3, UBASH3B, ZFC3H1, HMGCS1, VRK3, ORC2, INTS3, PARP10, PFKP, NCAPH, COG1, PUM1, LUC7L, GMNN, FNBP4, AHR, PLEKHA3, RBMS2, CLIP1, WEE1, LCP1, ANKRD11, CEP43, SLX9, SHROOM2, C1orf198, ACSL3, MAST2, CEBPB, PARP4, MFF, MYH9, SRCIN1, IQGAP1, CT83, MTMR1, PHF6, UBE2E1, RIC1, NRBP1, VPS51, SUPT16H, POLR2M, RAB2A, USP31, HACL1, RPA1, TCF12, MAPKAPK2, GATAD2B, DMAC2, HDLBP, EIF4G1, VPS13C, PEX1, HMGN3, OSBP, RBM15, CYFIP1, FGD6, SLC16A1, DPF2, AHCTF1, STT3B, MCPH1, YTHDC2, ESYT1, ACSS2, S100A13, ANXA4, NTHL1, MTA1, MYC, TOMM20, TMX2, MCM3AP, NUP188, IRS2, CIC, LASP1, FLVCR1, CLCN7, PER2, SEPTIN7, TTK, LRWD1, PRPF40A, RBMXL1, MTCL1, OSBPL3, TGS1, CHAF1A, PACSIN3, ITSN2, RETREG2, ARFGEF1, MACO1, TNPO1, GNL1, SSR3, CAAP1, N4BP1, RTN4, TNS3, TLK2, IMPDH2, INO80E, ZNF814, ITGA2, SMARCD2, SLC29A2, NADK, TRIM56, MAP4, PPARG, RNF20, PEX14, ETS1, SUV39H1, HNRNPC, SAFB, APBA1, HMGN1, H3-3B, SUN2, COPE, SYMPK, SCAMP3, CASP8AP2, CPNE3, DLGAP4, FBXO6, ISCU, ALG5, GTF2F1, MYL12B, PDE3A, USP14, UBA5, ILF3, SRSF10, CETN2, PDCL, CDK13, NUP98, PNKP, ELF1, CCSAP, SSRP1, H1-0, U2AF1, DBN1, REV1, YEATS2, CD276, HDGF, HMGCR, RUNX1, FAM110C, PDLIM4, CYB5R1, SORBS2, MIA2, MMEL1, PARD6B, DFFA, CDT1, OCIAD1, CHD2, DEPDC1B, TUBA1A, IQGAP3, RBM14, POM121L2, AKR1C3, PIP5K1A, ITPKB, SIPA1L3, NAV3, BCAP31, RPL19, RAD51AP1, TMC4, EIF2AK3, CIZ1, SUZ12, NBEAL2, OAS1, CNOT3, ARHGEF40, ZC3H7A, SIPA1, ATP7A, BRAF, NUP88, PROSER2, ADD3, TPD52, DSG2, UBE2E3, DESI1, ASF1B, CDC42EP2, SCAF11, PPP4R1, CIRBP, RBL2, RIPOR1, TRIM22, SETD2, SMG8, CCDC43, PCNP, GGNBP2, GLCCI1, MICALL1, KDM3A, MTUS1, TMX1, RAB11FIP1, EEF1D, LBR, ASCC3, MYOF, KIF23, CTDP1, LIMA1, GRK2, PIMREG, NDC80, SGO1, DIDO1, DCP1A, RNPS1, POM121C, ZC3H13, WIPF2, PPFIA1, TP53BP1, WDR59, EIF2S2, IFNGR1, NBN, KANSL3, ITGAV, STX4, DUT, HNRNPK, BTF3, SLU7, NGDN, LARP1, RAD23A, H2AC7, HDAC5, SAE1, ARHGAP32, TRIM47, ATAT1, GPBP1L1, CDC42EP1, STIM1, CIAPIN1, RAB1A, PRDM2, PUS7, HMGXB4, FYTTD1, DOCK5, SSH3, LUC7L3, EPN3, DDX19B, NRIP1, MCMBP, GOLGA3, PIK3C2A, SETD3, FAM111A, EPB41, SLIRP, MON1B, RPS27, SOAT1, NRBF2, DDX3X, ARHGEF7, PRAG1, RREB1, ITGA3, TOP1, MAP7D1, PCDH1, AEBP2, HSPB1, PHF13, NPDC1, TNK2, FAM117A, CHCHD3, MARK4, TAOK1, SPEN, LPCAT1, PAK1, SLC66A2, ANXA2, TANC2, SACK1D, PWWP2A, USP15, SLBP, SLC39A6, MAP2K4, TCEAL4, SCD, MPLKIP, CBX6, PPP1R2, FIGNL1, ARHGAP39, TPRN, CDYL, PACS1, FOXK1, MIS18BP1, MYO9B, KRT7, SMARCA4, LENG8, RAB25, KCMF1, OTUD3, TENT4A, IGF1R, IARS1, BCAR1, PRKD3, ILRUN, GSK3B, CORO7, LUZP1, TLN1, PCM1, SETDB1, FNTA, HTATSF1, ZNF532, SDCCAG8, SNIP1, DENR, PURB, ILDR1, TPD52L1, EEF2K, OPTN, TTF2, GPRC5B, KDM1B, ARHGAP23, CTIF, STK3, TCP1, FANCI, CSTF2, GEMIN5, PDS5B, AKIRIN2, MAP1B, STX7, MYD88, TACC1, CAMKK1, GOLGA4, ZDHHC5, PELP1, FBXO46, RTKN2, FOSL1, VGLL4, NCOR2, MVP, MLLT1, HAPSTR1, TASOR2, CLEC16A, MAP1S, NELFE, PRRC2A, TNRC6A, ABI1, MISP, MOCS3, PTOV1, CUL4B, COBL, RAB11A, PABPN1, APRT, DCDC2, MRGBP, KRT82, WDR13, POLR1F, SRSF11, PPP1R14C, RYBP, RECQL, RPS10, L3MBTL3, PTPN1, BAP1, PLEC, PRPF38B, GGCX, CASP6, ANXA13, SMNDC1, JUN, CDK11A, SEC16A, UBTF, ZDHHC18, SHTN1, IFIT5, UFD1, GTF3C1, PHF3, ZNF217, PARVB, TANK, EPB41L2, SRSF4, ARK2N, DCAF6, IGF2BP3, PPIA, GPBP1, UBR5, CAMSAP2, VPS50, PDE1C, EPS15L1, ANKS1A, GOLGA1, AARSD1, PPP1R14A, EXOC1, MORC2, EIF4G2, GTF3C4, TENT4B, PPP1R18, AFDN, PCYT1A, MAVS, ATN1, SACK1G, HTT, UBXN7, LTV1, ATP1A1, CRB3, UBE2V1, PFKFB3, TOM1L1, MB21D2, STK17A, CSTF3, KRT18, RBM12, TBC1D5, NFATC4, PKN1, MAPK14, CEP41, RETREG3, ZNF516, ARHGEF11, HABP4, ATF7, TACC2, KIFBP, DEPDC1, GNL3L, TIPIN, DDX20, RAB29, MEIS1, ACLY, RAD18, RAF1, SMG1, MARCKSL1, ZC3HC1, RAI1, ZFP36L2, RPRD2, BICDL2, PARP12, WASL, HSPBP1, TNFRSF21, BCL10, PHF2, EEF1B2, NSF, ARID4B, CDC25B, PKP4, ARFGAP1, H1-5, WFS1, MBOAT7, CHTF18, NCBP3, WWTR1, PCF11, UCK2, KAT7, MAP7D3, ING5, RACK1, NSFL1C, CCDC9B, GPAT3, QSER1, GRK5, HMGN2, ACBD5, MAPK6, GYS1, FZR1, SRSF9, KDM5C, SEC61A1, PEAK1, MICAL3, PLIN3, AKT2, ZNF22, TBC1D4, SART1, SPAG7, MAP4K4, SHANK2, ATG2A, ARHGAP29, PPP1CB, CANX, KRT14, RPP38, TGFB1I1, LARP1B, MLX, MAP3K15, GAK, CCDC77, PPP1R11, TUT4, VEZT, ESRP2, NRBP2, ARHGAP21, CHAMP1, PPP1R35, SLC12A2, PAPOLA, TCOF1, AKAP13, CHD8, NPM1, SERF2, ESYT2, BACH1, CCDC120, MSN, ZFHX3, SLC19A3, SMAD2, USP5, PLLP, SLC12A4, OXSR1, CPSF1, SMARCC1, ZBP1, UBE2O, ST13, MACF1, RIOK2, PLEKHA6, RIN1, RGS3, ARHGAP19, PHRF1, NOL4L, SLCO4A1, POLR1G, MIS18A, ZNF511, RPS28, PLEKHA4, DAXX, RARA, MYO1E, FHIP2B, EXOSC7, COG5, IGF2BP2, PDLIM7, NUDT9, BAZ1B, EI24, PAPOLG, SLC7A6OS, H1-2, CDC25C, MLLT3, NPAT, MELK, EPB41L1, ANXA1, PJA1, NUCKS1, UTP11, CUL4A, POM121, ADAM17, MTDH, OPHN1, APPL1, CFAP97, ACSL4, COL19A1, PRKRA, HSPD1, ZNF768, MOB1B, MYO5B, KIAA1217, DCK, TMEM164, ATAD2, PBXIP1, ITGB8, EIF3A, MDP1, ZNF711, CAP2, SYNE2, MAP4K5, PPAN, SLC35F2, PSME3IP1, SRRT, SPECC1, HNRNPUL2, SLC33A1, SMARCAD1, TOMM22, SMARCE1, IRF3, FAM131C, MTMR14, DMAP1, WWC2, TRIT1, SMARCA1, ATP13A3, BCL7A, CHMP7, E2F8, AKAP12, RRP1B, GOLGA2, ITSN1, MSL1, NUP62, NOC2L, SPTAN1, SRSF1, PRMT2IP, EEPD1, ARHGEF18, TRA2A, DNM1, TOE1, NOLC1, FERMT1, SPAG1, FBXO28, GMIP, ZNF507, BAG2, KIF13B, AKT1, KIAA1671, TBC1D9B, LARP6, ULK1, PTBP1, MAF1, RFX5, RSF1, MAPT, SRRM1, SLK, VASP, RLIM, CASP9, TJAP1, EGLN1, FHL2, DNAJC9, ZSWIM8, PPME1, SPDL1, PRMT6, RAPH1, NAP1L4, HECTD1, PRCC, ARVCF, PPP1R7, OSER1, CAD, PHLDB1, PCLO, PCIF1, FASN, DDX17, RGL3, EPHB2, CEP131, YOD1, ATRX, SRCAP, DHX8, SLC15A4, COX7C, ARMC10, GTF2I, PPP2R5C, MGMT, IPO11, MADD, UGP2, M6PR, TCEANC2, SMC3, KRT17, TMEM230, TRIO, RIPK2, PML, CENPF, CIRSR, CAMSAP3, BARD1, CDC6, NSD2, METTL16, OBI1, CHMP2B, GART, NAV1, CTTN, RELL1, MAPK3, RB1, AVL9, ZBTB21, TRIM2, TMC5, SND1, PTGES3, LRCH1, EPPK1, DNMT1, PMS1, TLE5, CPSF6, RUNDC1, USP20, BCKDHA, DKC1, ANKLE2, WNK2, RELCH, PNPLA2, RASSF7, PGRMC1, LDLRAP1, TRIP10, PKMYT1, SAMHD1, CDC40, LMNB1, NHSL3, EGFR, PRPF3, CLMN, IRF2BP2, RBM15B, NOP14, FAM111B, SSR1, STAU1, ATF2, ZCCHC8, AIF1L, HERPUD2, GAS2L3, POLDIP3, KIF20B, SLC1A5, EIF3G, BCLAF1, CRYBG1, CLCC1, CUX1, EIF4G3, GJB1, TRIP11, MRTFA, MYEF2, GPRC5A, NHERF1, C1orf226, CEP170B, TXNRD3, ARGLU1, PHF20, CNKSR1, ARPP19, DHX34, ARFGEF2, NAB2, SLC3A2, SVIL, CNOT12, ATP2A2, POU2F1, CTR9, AFTPH, VDAC1, KIAA0319L, CHD4, CHST2, NOP56, KIF4A, IBTK, LGALSL, CLASP2, ERF, FUNDC2, PALM2AKAP2, LMNB2, STK39, XRCC1, VDAC2, C19orf33, STARD3NL, RRN3, FLII, DVL2, PPP1R10, TMPO, ARHGAP11A, CCNL1, PTPN11, ABLIM1, SPINDOC, MTREX, H1-10, MYADM, RPL11, KAT8, EWSR1, NOPCHAP1, ZNF800, IFIH1, HNF4G, JPT2, PLPP3, RPS26, KNOP1, CFTR, SACK1H, NOTCH2, PRPF6, GORASP2, PIK3AP1, DAPK1, CLASP1, GEMIN4, CFL1, OAS2, EXPH5, FOXP1, ARFGEF3, FANCD2, ZBED4, EHBP1, SHKBP1, TANC1, PTPN2, FNBP1L, MAP2K6, TNIK, FYCO1, COIL, ATXN2L, SNX2, TMCC1, STK4, STX18, PARN, ZNF609, WDR11, MOCS2, RPS6KA3, CTDSPL, DIAPH1, ANKHD1, NFATC2IP, EAF1, MICALL2, CAV1, PRKAB1, CKAP5, NRG1, ARID1A, TACC3, TSLIG2, ZNF512B, LIMK1, PKP3, PTPN3, MACROH2A1, TOPBP1, GABARAPL2, BAIAP2L1, MIGA2, TAGLN2, CHEK2, KDM3B, CBX5, SNX1, SLC12A7, BOD1L1, PSMD11, RPAP1, PLEKHA5, REPS1, SF3B1, SLTM, INTS1, ROCK1, BUB1, PPP4R2, AP3D1, RPS20, MPHOSPH8, FCHO2, NASP, CCZ1, KRABD3, MVB12A, GIT1, KDM2A, PBK, EMC4, ADNP, WWP2, MPRIP, NDC1, RRM2, DBR1, MAP9, SMC1A, RCAN3, CBS, NES, GOLPH3, RPS8, PTPRK, TXLNA, IFIT3, RAI14, COG7, THOC2, FBRS, TRIM29, JUND, KRT13, ENAH, PRKAA2, CD2AP, PSIP1, NMT1, MAGED2, PCLAF, MAP3K20, ADGRF1, RBM6, EHD4, RPL34, NOP58, FMNL2, CBX3, SLC16A3, NUP153, TMEM102, ZBED1, ACACA, PTDSS1, SYTL3, SACK1B, STBD1, DNAJC5, TGFBRAP1, NACA, TPD52L2, SEC61B, RWDD2B, SYNJ1, TJP1, PEA15, INTS10, ANLN, EHBP1L1, ERBB2, CERT1, TXNL1, SLC35B2, IRF2BPL, DDX21, HCFC1, PATL1, SUMO1, ZZZ3, SNRPD2, BACC1, WAC, CGN, MBD4, DTX3L, STOML2, POC5
